Paper: PMC10985410
Source: Rummagene, which extracts columns of genes from supplementary tables. Genes are given as human symbols even where the study used another organism, and not in the table's order.

Column: CAM4-13-e7040-s001.docx-1-Gene; CAM4-13-e7040-s001.docx-2-Gene
Genes (6): TLE2, CNTN6, NEURL1B, HDAC9, FCER2, CNTN1
